Paper: PMC7881634
Source: Rummagene, which extracts columns of genes from supplementary tables. Genes are given as human symbols even where the study used another organism, and not in the table's order.

Column: 12920_2021_Article_894.nxml--mRNAs
Caption: identified 48 common miRNAs that were targeted by both 20 differentially expressed lncRNAs and **1**  Top 10 genes with the highest connectivity in the ceRNA regulatory networkASH1LHIPK3EPHA5NR6A1STEAP2SMOC1JAZF1GTF2A1NABP1FIGN
Genes (10): NABP1 HIPK3 FIGN NR6A1 JAZF1 ASH1L EPHA5 GTF2A1 STEAP2 SMOC1
